Paper: PMC7741435
Gene lists read by software from the paper's tables and supplementary files (Rummagene). Names were converted to human gene symbols, whatever the organism studied; row order is not kept.

Column: v1.xml-Table_3-Antigen
Genes (8): CD19 CD27 CD38 CD81 KIT NCAM1 PTPRC SDC1
